Paper: PMC9671658
Source: Rummagene, which extracts columns of genes from supplementary tables. Genes are given as human symbols even where the study used another organism, and not in the table's order.

Column: Table5.DOCX-0-Metalloproteinase_associated
Caption: Click here for additional data file
Genes (10): ADAMTS17, ADAMTSL4, MMP16, ADAMDEC1, ADAMTS12, ADAMTS1, ADAM23, ADAMTSL2, ADAMTS16, MMP23B

Column: Table5.DOCX-0-Metalloproteinase_associated_2
Caption: Click here for additional data file
Genes (5): MMP25, ADAMTSL1, MMP13, MMP1, ADAMTS20

Column: Table5.DOCX-0-Metalloproteinase_associated_4
Caption: Click here for additional data file
Genes (10): MMP3, ADAM23, ADAMTSL2, ADAMDEC1, ADAMTS3, ADAMTSL4, MMP13, ADAMTS16, MMP16, ADAMTS17

Column: Table5.DOCX-0-Metalloproteinase_associated_6
Caption: Click here for additional data file
Genes (18): ADAMTSL1, MMP12, MMP25, ADAMTS1, ADAMTS5, MMP9, MMP19, ADAMTS9, ADAMTS14, ADAM19, ADAMTSL3, MMP15, ADAMTS7, MMP23B, MMP17, MMP2, MMP1, ADAMTS20

Column: Table5.DOCX-0-Metalloproteinase_associated_8
Caption: Click here for additional data file
Genes (15): ADAMTS1, MMP17, MMP23B, ADAMTS7, ADAMTS9, ADAMTSL1, MMP19, ADAMTS5, MMP11, ADAM19, ADAMTS14, MMP12, MMP9, ADAMTS6, ADAM10

Column: Table5.DOCX-0-Metalloproteinase_associated_10
Caption: Click here for additional data file
Genes (6): ADAMTS17, ADAM8, ADAMTS3, ADAMTS16, MMP13, MMP3

Column: Table1.DOCX-0-Extracellular_matrix_structural_constituent_GO_0005201
Caption: Click here for additional data file
Genes (47): NTN1, EFEMP1, COL9A1, COL3A1, OGN, COL21A1, EDIL3, HAPLN1, DCN, THBS1, COL4A2, COL11A2, VWA1, COL27A1, FGL2, ANOS1, CHI3L1, PRELP, LAMA4, IGFBP7, MATN3, CHADL, COL9A2, LAMC1, EMILIN1, COL24A1, COL4A5, ACAN, COL2A1, MATN4, BMPER, SCARA3, LAMB3, COL11A1, COL4A1, COL8A2, PRG4, ASPN, NPNT, FBN2, TMEFF2, ABI3BP, HMCN1, COL9A3, HSPG2, OPTC, COL12A1

Column: Table1.DOCX-0-Extracellular_matrix_structural_constituent_GO_0005201_2
Caption: Click here for additional data file
Genes (16): LAMA3, TINAGL1, TFPI2, COL1A1, FBLN1, EMILIN2, LTBP4, PODN, VWA5A, LTBP1, MFAP5, COMP, MFGE8, COL5A3, ADIPOQ, VCAN

Column: Table1.DOCX-0-Extracellular_matrix_structural_constituent_GO_0005201_4
Caption: Click here for additional data file
Genes (53): CRELD1, COL9A3, FMOD, BMPER, COL8A2, MGP, LAMB3, COL4A5, OGN, ADIPOQ, LUM, COL2A1, NTN1, NPNT, VWA1, CHAD, CHADL, CHI3L1, ABI3BP, COL14A1, SCARA3, COL27A1, TMEFF2, HMCN1, THBS1, THBS3, COL11A1, ANOS1, LAMA5, ACAN, COL4A6, PRELP, COL11A2, SPON1, COL8A1, MATN2, ELN, FBN2, HAPLN1, DCN, PRG4, MATN4, EFEMP1, COL9A2, OPTC, COL6A3, FGL2, COL21A1, EDIL3, COL20A1, COL9A1, BGN, COL15A1

Column: Table1.DOCX-0-Extracellular_matrix_structural_constituent_GO_0005201_6
Caption: Click here for additional data file
Genes (44): MFGE8, MXRA5, LAMA2, FBLN1, MFAP4, COL4A2, COL6A5, SPOCK1, FN1, PODN, COL5A1, TFPI2, FBLN5, COL1A1, COL13A1, LAMA4, VWA5A, AGRN, FBLN2, COL5A3, COL18A1, LAMA3, PAPLN, LTBP1, LAMC2, EMILIN2, SLIT2, MFAP5, SLIT3, COL4A1, POSTN, LTBP2, CTHRC1, THBS2, COL1A2, SPOCK2, TGFBI, LAMA1, VCAN, TUFT1, ECM1, DPT, TINAGL1, IGFBP7

Column: Table1.DOCX-0-Extracellular_matrix_structural_constituent_GO_0005201_8
Caption: Click here for additional data file
Genes (44): SPARC, ASPN, TFPI2, COL4A1, COL18A1, FBN1, VWA5A, SRPX2, TINAGL1, LAMA1, COL3A1, SPOCK1, THBS2, COL12A1, LAMA2, COL13A1, COL5A3, SLIT2, COL5A1, ECM1, FBLN1, TGFBI, LAMA4, COL4A2, FN1, DPT, EMILIN1, TUFT1, EMILIN2, FBLN2, MFAP4, FBLN5, POSTN, TGFA, COL6A5, VCAN, MFAP5, LAMC2, LAMB1, SPOCK2, IGFBP7, CTHRC1, AGRN, MXRA5

Column: Table1.DOCX-0-Extracellular_matrix_structural_constituent_GO_0005201_10
Caption: Click here for additional data file
Genes (34): BGN, OGN, FMOD, COL11A2, COL11A1, COL8A1, PRG4, MATN2, LTBP4, CHI3L1, COL14A1, PRELP, EDIL3, CRELD1, MGP, BMPER, ELN, ACAN, HAPLN1, OPTC, LAMA5, COL8A2, COL9A2, THBS3, LAMB3, ABI3BP, FGL2, COL15A1, SPON1, MATN4, FBN2, ADIPOQ, NTN1, COMP

Column: Table4.DOCX-0-Cytokines
Caption: Click here for additional data file
Genes (8): TNFAIP6, TNFRSF11B, IL6, IL10RA, IL11, TNFSF13B, TNFAIP2, IL18RAP

Column: Table4.DOCX-0-Cytokines_2
Caption: Click here for additional data file
Genes (9): IL36A, IL21R, IL34, CXCL5, CXCL12, TNFSF15, TIPE3, IL36RN, IL1RN

Column: Table4.DOCX-0-Cytokines_4
Caption: Click here for additional data file
Genes (11): TNFSF13B, TNFSF18, CXCL14, CXCR4, CXCL3, IL6, TNFRSF4, IL17D, IL1R1, TNFRSF11B, IL18RAP

Column: Table4.DOCX-0-Cytokines_6
Caption: Click here for additional data file
Genes (22): IL36R, IL18, IL12A, IL21R, TNFAIP3, IL18R1, CXCL5, CXCL12, IL36B, TNFRSF21, TNFAIP2, IL15RA, IL36RN, IL18RAP, IL27RA, TNFAIP6, IL1RAP, IL36A, IL33R, CXCL8, TIPE3, IL1RN

Column: Table4.DOCX-0-Cytokines_8
Caption: Click here for additional data file
Genes (20): CXCL12, TNFAIP2, IL36R, CXCL5, IL36A, IL33R, IL18R1, IL18RAP, IL21R, IL1RAP, IL18, IL17RC, TNFRSF21, TIPE3, CXCL8, IL15RA, IL10RA, TNFAIP6, IL12A, IL27RA

Column: Table4.DOCX-0-Cytokines_10
Caption: Click here for additional data file
Genes (8): IL34, TNFRSF19, TNFRSF11B, CXCL3, CXCL14, TNFRSF25, IL1R2, IL6

Column: Table3.DOCX-0-Signaling_receptor_regulator_activity_GO_0030545
Caption: Click here for additional data file
Genes (49): APLN, TGFBR2, STC2, MIA, FGFR3, TAC4, OGN, LIF, EFEMP1, GAL, LYVE1, TG, DKK2, ANGPTL8, SEMA3E, DKK1, TGFA, NDP, SEMA3B, GAS6, BMP2, IL11, GDF5, JAG2, FGFR2, BTC, PGLYRP1, NRG2, PDGFC, SEMA5A, DPP4, INHBE, FGF13, JAG1, SEMA4B, NTN1, IL6, IGF2, GDF6, FGF14, CCL2, WNT5A, TNFRSF11B, SEMA4D, WNT2B, FGF22, DIO2, SEMA3A, HBEGF

Column: Table3.DOCX-0-Signaling_receptor_regulator_activity_GO_0030545_2
Caption: Click here for additional data file
Genes (31): CNTF, IL1RN, C5, TTR, SEMA6A, IL36RN, EPHA7, OSTN, IL34, TNFSF15, IL36A, MSTN, PMCH, CDC42EP2, CXCL12, IL21R, VGF, BDNF, SFRP2, APOA1, FGF9, CSF1, CXCL5, SST, SEMA5B, PTN, ADIPOQ, SEMA4A, FGF18, FGF16, FGF7

Column: Table3.DOCX-0-Signaling_receptor_regulator_activity_GO_0030545_4
Caption: Click here for additional data file
Genes (58): FGF14, TG, HMGB1, TAC4, FGFR2, SPP1, IGF2, SEMA3E, TNFRSF11B, SEMA3A, GREM1, NRG2, DKK1, GAS6, INHBE, HMGB2, CXCL3, JAG2, FGF22, SEMA6A, MIA, GDF6, IL6, ANGPTL8, BMP2, DIO2, ADIPOQ, SEMA4D, NRTN, TGFA, TNFSF18, EFEMP1, FGFR3, NDP, PROM2, CXCL14, ADM, TNFSF13B, CSPG5, BTC, APP, BMP4, APOA1, GDF5, SEMA3B, OGN, EFNA5, STC2, SEMA3C, CCL28, FGF13, NTN1, DPP4, CCL20, IL17D, MIF, HGF, APLN

Column: Table3.DOCX-0-Signaling_receptor_regulator_activity_GO_0030545_6
Caption: Click here for additional data file
Genes (61): FGF1, WNT11, GDF15, FGF19, CSF1, SFRP2, SEMA7A, SEMA3F, CCL2, JAG1, VGF, ADCYAP1, IL12A, CXCL5, CCL17, VEGFA, KITLG, ANGPT4, FST, SLIT2, IL1RN, WNT5A, INHA, SLIT3, AGRN, IL36B, CXCL12, CCL26, PTHLH, CRLF1, FGF7, PDYN, TSLP, ARTN, HBEGF, GRP, CDC42EP2, IL18, IL36A, VEGFC, CXCL8, SEMA5A, FGF2, WNT2, SEMA6D, MARK1, SPX, TTR, MDK, MRAP2, PTN, WNT5B, SEMA6B, FGF18, BDNF, TIMP1, ZNF106, SST, WNT9A, IL36RN, WNT10B

Column: Table3.DOCX-0-Signaling_receptor_regulator_activity_GO_0030545_8
Caption: Click here for additional data file
Genes (55): SLIT2, FGF19, PGLYRP1, TSLP, ADCYAP1, BMP1, INHA, CDC42EP2, HBEGF, PDYN, SEMA6D, CCL17, FGF1, ANGPT4, ARTN, CXCL12, VEGFC, WNT10B, SEMA7A, IL12A, JAG1, IL18, CCL2, WNT5A, CCL26, SEMA3E, CSF1, GAL, FGF2, GDF15, CXCL8, VGF, FGF18, SEMA5A, BDNF, VEGFA, CRLF1, SEMA6B, MARK1, KITLG, GDNF, TGFA, SEMA3F, SEMA4B, ZNF106, GRP, CXCL5, SFRP2, GDF11, WNT2, IL36A, FBN1, WNT11, WNT5B, LIF

Column: Table3.DOCX-0-Signaling_receptor_regulator_activity_GO_0030545_10
Caption: Click here for additional data file
Genes (48): MIF, FLRT2, SST, SPP1, TG, OGN, SCG2, ADM, CLEC11A, EPHA7, SEMA6A, CXCL3, SEMA4A, CLCF1, TNFSF15, ANGPTL8, HGF, TNFRSF11B, APOA1, SEMA4D, ADIPOQ, HMGB2, FGF14, HDGF, FLT3LG, CCL28, GAS6, OSTN, BMP4, VEGFB, CXCL14, DPP4, NDP, EFNA5, IL6, NTN1, APP, SEMA3B, FGF10, INHBE, C5, SEMA3C, CCL20, MIA, PMCH, IL34, FGF16, HMGB1

Column: Table2.DOCX-0-DNA_binding_transcription_factor_activity_GO_0003700
Caption: Click here for additional data file
Genes (57): SOX9, NR4A2, PTX3, SALL1, NR2F1, NKX2-8, PAX2, FOXA1, IRX2, SOX10, GLIS3, FOXA3, HIF1A, JUN, GRHL1, TBX1, PBX1, FOXB1, GLIS1, ISL2, ZNF391, TSHZ2, MAF, SALL3, FOS, NKX3-2, NKX2-2, IKZF2, SOX5, SOX2, CSRNP1, LMX1B, THRB, PAX8, SP8, ERG, GLI2, DMRTA2, NFATC2, SOX6, NACC2, NPAS3, SATB2, FOSB, FOXF2, NR4A1, EGR3, EGR1, MEIS1, NTN1, SATB1, ATF7, TBX10, ZFHX2, ZNF169, EGR2, ZNF395

Column: Table2.DOCX-0-DNA_binding_transcription_factor_activity_GO_0003700_2
Caption: Click here for additional data file
Genes (51): DMRT1, ZBTB7C, ZBTB8A, MSX2, DLX3, SIM2, ETV1, ATF5, ZNF423, GATA2, HOXC11, HOXC13, MYBL2, KLF15, HES1, NRL, DLX2, PRDM16, HOXC12, PAX3, TP73, ZIC1, TWIST2, MLXIPL, ALX3, MEOX1, DLX1, MSC, MYRF, FOXN1, TBX15, NR2F2, DLX4, ARNT2, TBX2, PBK, NKX6-1, PAX6, GSC2, SMAD6, HES2, HAND2, GSC, KLF5, SOX12, DMRT2, PITX1, ZIC4, MEOX2, MSX1, PBX3

Column: Table2.DOCX-0-DNA_binding_transcription_factor_activity_GO_0003700_4
Caption: Click here for additional data file
Genes (148): STK38L, MXI1, STX1B, HOXD10, TP53, TFAP4, HOXA7, ZNF853, REL, LMX1B, NFATC1, SOX6, ZNF652, SIX1, IRF7, SOX9, NFIB, ZNF608, MXD3, ZNF580, PKNOX2, FOXB1, NFIX, HIF1A, ZNF367, SCX, ZNF581, NKX2-2, SULF2, HOXA6, RBPJL, HOXA5, ZNF331, BARX1, ZNF362, IRX3, SULF1, MYBL1, FOXM1, IRF2, FOXF1, NR4A2, HNF1A, HOXA4, HOXA2, GLIS3, ATF7, CEBPD, HOXD3, SOX4, HOXC4, ZSCAN21, TSHZ3, HOXA3, SIM2, E2F7, RFX3, ZFHX3, ERG, SOX12, FOXA1, SIX4, MZF1, E2F8, PBX1, ZNF619, MAFF, ZFP3, KLF9, SP8, ETS2, ZNF385B, HOXC12, NR2F6, HLF, GLIS1, STC2, PTX3, OSR1, JUND, SIX5, IKZF2, ELK3, NKX3-2, ZNF584, SOX5, IRX2, TGIF1, FOXC2, PAX1, ELF3, ZBTB7C, GLI1, SLC2A4RG, MEIS3, STXBP6, POU2F1, STK33, ZIC4, VWA1, NKX2-8, STAT4, GLI2, HOXB6, SOX10, RELB, DBP, TBX1, NPAS3, IRF8, NTN1, POU2F2, PITX1, TCF4, FOXL1, HOXD9, NFIA, ZCWPW1, MECOM, FOXF2, STMN1, SREBF2, FOXO4, ZNF692, NR2C2, RARG, BHLHE41, HOXD11, ZNF395, STXBP5, SALL3, FOXA3, ASCL4, PAX9, CREB5, E2F2, TP73, FLI1, SALL1, CIC, GRHL1, KLF4, STK32B, MXD4, HOXA1, FOXP2, FOXP3, ZIC1

Column: Table2.DOCX-0-DNA_binding_transcription_factor_activity_GO_0003700_6
Caption: Click here for additional data file
Genes (47): HIVEP3, MSX2, SMAD7, ONECUT2, TBX21, SP100, TEC, SATB2, DLX3, HOXC8, IRX1, TBX18, NHLH1, TBX15, PAX5, HOXB4, HIC1, RUNX2, NR2E1, TBX3, EPAS1, HOXC6, DLX2, GSC2, DLX4, ZNF597, MSX1, HEYL, LHX3, ZFP37, DLX1, HOXA13, HOXB9, CEBPA, ZNF536, VDR, MEF2C, HOXC5, ISL1, SHOX2, TBX2, ZNF114, HES1, MEOX1, TBX20, TCF7, SMAD6

Column: Table2.DOCX-0-DNA_binding_transcription_factor_activity_GO_0003700_8
Caption: Click here for additional data file
Genes (47): PAX5, HOXB9, THRB, HOXA13, SP100, FOXG1, IRX1, ONECUT2, HOXB4, ZNF597, RUNX2, ZFP37, ZNF114, PAX2, EBF2, TBX21, HIVEP3, NFAT5, SP7, TBX18, DLX1, DLX2, HEYL, TEC, NFATC2, SOX2, HOXC8, TBX20, TCF7, HOXC5, VDR, KLF7, PAX8, TBX15, CEBPA, DLX4, FOXA3, MEIS1, DMRTA2, MEF2C, HOXC6, FOXE1, SHOX2, ISL1, NKX2-2, LHX3, TBX3

Column: Table2.DOCX-0-DNA_binding_transcription_factor_activity_GO_0003700_10
Caption: Click here for additional data file
Genes (55): ZNF362, MYBL1, KLF15, SOX5, GLI1, PAX9, HOXA2, MNT, HOXB6, HOXC12, PAX3, SOX9, FOXF2, FOXL1, FOXC2, HOXA1, HOXD10, FOXF1, HOXC11, FOXN1, HOXC13, MEOX2, E2F7, NTN1, SOX6, PAX1, NKX2-8, PAX6, NFIB, MECOM, HOXA4, ERG, KLF9, HOXA6, PBX3, HOXA7, NFATC1, BARX1, HOXD9, NR2F2, NKX6-1, NKX3-2, HOXD11, SOX12, KLF13, LMX1B, FOXD2, RARG, KLF5, HOXA3, SLC2A4RG, FOXP3, TCF4, HOXA5, GLIS1

Column: fmolb-09-1009402.nxml--Transporter_and_metabolic_involvement
Caption: AF cells and increased transcripts for the Lif receptor in NP over FAT cells (**Table 5**)  Differentially expressed genes related to cell proliferation and differentiation between annulus fibrosus (AF) and nucleus pulposus (NP) cells of the IVD and adipose (FAT) stromal cells of the same donor displayed by the log2 fold changes (FC[log2])Low in FATCD101CD247CD302CD55CD83MKI67TP53TP73WWP2
Genes (32): SLC7A4, SLC39A12, SLC16A3, SLC26A2, SLC9A3, SLC4A11, ABCA7, SLC7A8, SLC16A2, SLC9A7, SLC2A11, SLC4A10, SLC37A2, SLC38A1, SLC1A1, SLC6A6, SLC2A10, SLC6A12, NHERF2, SLC17A9, SLC8A3, SLC2A3, LDHD, SLC38A3, SLC6A16, ABCA9, SLC2A1, SLC12A5, SLC38A4, G6PD, SLC34A3, ABCA1

Column: fmolb-09-1009402.nxml--Unnamed_2
Genes (8): CD83, CD3G, CD248, CD200, CD55, CD34, TP73, MKI67

Column: fmolb-09-1009402.nxml--Unnamed_4
Genes (12): CD101, TP73, CD247, CD302, CD109, LIFR, MKI67, GLIS1, CD55, TP53, WWP2, PRKAA2

Column: fmolb-09-1009402.nxml--Unnamed_6
Genes (21): CD3G, CD274, CD82, CD300A, CD1D, ROS1, CD59, PERP, ALDH8A1, CD37, ALDH4A1, CD68, CD34, CD200, CD248, CD40, ALDH1A1, ALDH1A3, ALDH1L2, CD36, TP53I11

Column: fmolb-09-1009402.nxml--Unnamed_8
Genes (15): LIF, ALDH1A1, CD37, CD248, ALDH1A3, CD82, CD274, ALDH4A1, CD36, CD300A, ALDH8A1, CD200, CD68, TP53I11, CD1D

Column: fmolb-09-1009402.nxml--Unnamed_10
Genes (9): CD247, CD302, TP73, CD83, CD101, WWP2, CD55, MKI67, TP53

Column: fmolb-09-1009402.nxml--Cluster_of_differentiation_proliferation_and_tumor_markers
Genes (5): WWP2, LIFR, CD1D, CD101, LIF
